Paper: PMC4819613
Source: Rummagene, which extracts columns of genes from supplementary tables. Genes are given as human symbols even where the study used another organism, and not in the table's order.

Column: annrheumdis-2014-206191.nxml--Unnamed_3; annrheumdis-2014-206191.nxml--Unnamed_1
Caption: We examined type-specific ORs and the case–subtype heterogeneity test.33 The subgroup analysis (**table 2**)  Associations of seven SNPs with gout typesGeneSLC2A9MYL2-CUX2GCKRCNIH-2MAP3K11ABCG2
Genes (5): ABCG2 GCKR CNIH2 SLC2A9 MAP3K11
